Source: Rummagene, which extracts columns of genes from supplementary tables. Genes are given as human symbols even where the study used another organism, and not in the table's order.

Genes (510): HMGB3, PASD1, ZDHHC22, BRD1, CLDN18, HDC, SNRNP70, PDCD1LG2, NUP88, CACNG6, CD22, TRAF6, MCM10, SIGLEC1, H2BC3, NFRKB, CD5, SLC6A2, FAM124A, RGMA, CRISP3, NCAPG, CEACAM6, S100P, TUBB2A, CADM2, MROH9, CHST8, OTOF, PTPRU, STRADB, SLC26A1, PPP3R1, GIT1, PCSK9, LIPI, IL18RAP, NOG, RPS4Y2, MX1, SLC6A8, RCAN3, CDCA3, CHRNB1, ACTN3, VRK1, SKA1, OR52K1, FBLN2, SMTNL1, SLC16A10, UBB, PI3, CPE, POLQ, CACNA1E, HERC5, CCDC90B, TMEM59L, VWA7, ADAMTS2, HMGB2, ADAMTSL4, RNF182, TIPE3, MCTP2, AOC1, NEFM, RAPGEFL1, HLA-DQA1, CTSS, TWNK, PTGDS, DHRS9, GTF3C1, GPR141, ETV5, ROPN1L, SERINC2, CHST13, B4GALNT1, ZMYM4, TRABD2A, BPGM, RSAD2, CD8B, TNFRSF17, H2BC5, LRRN3, MYL4, ASAH1, ANKRD34B, GYG1, EEIG1, TICRR, CD101, KIAA0319, HLA-DOA, IFI27, AQP4, CNGA3, KAZN, DEPDC1B, IFIT3, IFITM10, GCK, PI16, IFI35, P2RY14, YOD1, SMARCD3, H3C13, RNF175, XAF1, CYSLTR2, ID3, SDC2, IFT56, LOC102723475, KIFC1, CCNA1, WRAP53, CSNK1A1L, IRAK3, FBXO39, ANO5, SMIM8, C22orf31, PCNA, MS4A4A, PNPLA1, RTP4, GALM, BCL2L1, BPI, OOEP, DEFA4, COX6B1, MAB21L3, MYH14, NTNG2, EPHA3, TRIM22, HHIP, NRCAM, UNC80, H4C8, TENM2, SRGN, H2AC12, CD247, LNX1, STXBP1, CEACAM8, MZB1, HK3, TIMM10, MST1R, PLK1, MT2A, UNC5A, SLC45A3, CHEK1, CCRL2, DIPK1B, CNOT4, HECW2, C17orf75, BSND, H2AC16, TPST1, ZDHHC19, MLNR, MMP8, SLC6A9, GPATCH2, UNC5D, H2BC13, CST7, CPLX1, KRT13, TRIM6, OR2B2, NT5C3B, DOK4, BHLHA15, TMTC1, DEFA3, HSD17B10, CXCL5, BAG5, GSG1L, OR2W3, CC2D2A, GGH, ABCA13, S1PR3, ACSL4, BEND7, CNGB1, COL19A1, GLDN, PTX3, FLG, H2BC14, SIGLEC14, H2BC7, OSM, IFIH1, TIGD3, ALOX15, LRRC17, HMMR, GATA1, CDC6, FLT3, IL1R2, MS4A2, LGSN, PDZK1IP1, TTC9, SWT1, GUF1, CCDC40, UGT2B11, MNAT1, ANKS6, RUFY4, SLC37A3, NEBL, PLVAP, TM9SF2, H3C12, INSC, ASPHD2, CTF1, LTB4R, ST14, SUN1, C5orf47, PLSCR1, OR52K2, ZNF264, MCEMP1, KCNE1, KIF18B, COL9A3, LRRC37A3, ZNF703, EXOC3L1, IL18R1, SMPD3, BAG1, EXO1, FGD1, GPR15, YBX3, IFI6, PRKCA, HPCAL4, DLST, TNFAIP6, ETV7, HPD, C4BPA, ELF1, BSG, KCND1, PJA2, GALNT14, CAST, HBG2, PLD4, HRH4, CAPN5, HESX1, TFAP2A, EEF1A2, TRIM71, FTSJ3, FGF13, AK4, SORBS3, PHGDH, PAMR1, S100B, SLIRP, APOBEC3A, ALAS2, PEX6, SLIT3, PALS1, CA4, OLAH, MGAM2, PTPRQ, MARCHF8, ITGB1, GVQW3, GPR137C, UBE2C, DCD, SERPING1, PTPRK, CNGA4, G0S2, IGBP1, SPATC1, KCNMA1, JADE2, BDKRB1, KCNT2, TRPM5, VWA3B, SEMA3A, AATF, ALOX5AP, GPR27, IRF4, AGPAT5, BICDL2, COL1A2, TNNT3, SORCS2, HDAC6, NTSR1, NCR3LG1, DNAAF11, SHISA4, NUPR1, MARCO, H2BC21, E2F8, BCL2A1, IL5RA, CD40LG, LIPM, ACTRT1, SMIM14, C1orf226, H2AC13, RETN, MAL, MTARC1, PPP2CA, CAV2, TRIM44, SMAD7, EPSTI1, N4BP3, NHERF1, KCNJ15, SOWAHC, GRIN2A, RAB2B, SAMD9L, MSX1, H2BC8, FXR2, SUN3, DLAT, PIF1, PI4KB, SURF6, DDX60, ZBTB11, CD38, PGR, ZCCHC2, SERPINA9, IQGAP3, ASPRV1, CBX1, ABCB11, MYBPC3, FBXO7, CENPW, BCL11B, PKHD1, PADI4, CDCA5, STK4, CLEC4D, PID1, RIBC2, SERPINA11, SLC35B3, SCN5A, MAGI1, STAT1, RCOR1, RNASE2, ASL, BMAL2, IRF7, PTPN12, GAA, ZBP1, NEURL4, ITPRID1, NT5E, FOXN2, SLC9A4, ALOX15B, H4C9, STK35, RD3L, FXYD1, CCDC194, NEDD4, TNS1, TACSTD2, IFIT2, PSD2, SCGB2A2, DGKB, H4C4, GPT2, OSBP2, STMN3, PLCD4, KIAA1958, PLEKHA1, GSDME, TMT1B, FCGBP, H2AC11, RAB3IL1, SERTAD4, EDNRB, SPEG, ABCC8, ALS2CL, LHFPL6, ATXN1, FBXL16, TXNDC5, DEPDC1, FEM1C, KLF14, INS, TACC2, UBE2O, TMEM158, ANXA3, PYCR1, S100A12, RACK1, ADARB2, TAF12, OPHN1, STX3, TOP2A, SOCS3, RIGI, PPP4R3B, H3C3, FCAR, FCER2, CLC, TOP2B, H2BC9, CD79A, TENT5C, ACTR10, ANXA6, ESPL1, RALB, CHEK2, PRSS33, SHCBP1, SDK2, NELL2, AMIGO1, PARP9, H2AC14, CDCA2, RNASEL, CKAP2L, CD177, C3AR1, CACNG8, C1QB, MYO15B, COPE, ZAP70, ZNF384, H3C2, ZDHHC11B, CCNK, CAPN13, SRSF10, TBC1D3L, CAMK4, NRG1, BAIAP2L2, FAM110B, HEMGN, USP18, RPLP0, PLOD3, CCL4L2, SACK1F, TSPAN5, SLC4A1, PNN, PKMYT1, EPHB2, PNLIPRP1, SLC25A39
Column: mmc7.xlsx-DEGsHigh_X_Y_Z-Symbol
Caption: Multimedia component 7

Genes (530): HPD, ALOX15, ABCA13, FLT3, LIPM, HESX1, EPHA3, MS4A2, SIGLEC5, GPR141, GBP6, EXOC3L1, H2BC13, ENPP3, PLSCR1, C4BPA, SLC37A3, MNAT1, NEFM, MT2A, H2AC14, PIF1, CCDC90B, MX1, H3C2, FEM1C, ITGB1, ACTRT1, TRIM71, ATXN1, UBE2O, VRK1, SERPING1, CD101, KCNT2, USP18, MYT1, PSD2, DDX60, H4C4, EPSTI1, IL18RAP, BCL11B, ANKS6, HRH4, H2BC7, CPE, ASAH1, C1orf226, SPATC1, CDCA3, MROH9, TMT1B, OSBP2, ZDHHC22, SNRNP70, FXR2, IFI6, G0S2, IQGAP3, NTSR1, EEF1A2, SERINC2, RAPGEFL1, ARK2N, STMN3, SOWAHC, SLC6A8, AOC1, PRSS33, MMP8, IGBP1, SUN1, PLOD3, IFIH1, EPHB2, RSAD2, DGKB, PDZK1IP1, PARP12, CCDC194, JADE2, SLC4A1, IL18R1, RD3L, PID1, HMGB2, HMMR, TAF12, ITPRID1, EDNRB, HEMGN, RCOR1, FGF13, CLDN18, DEPDC1, OR2W3, NELL2, FBLN2, SORCS2, TNFAIP6, BDKRB1, MSX1, BRD1, STK35, ADAMTSL4, MCEMP1, CHEK1, BMAL2, ZDHHC11B, H2BC18, INS, TMEM59L, PLPP3, KAZN, BPI, MLNR, COL19A1, H2BC8, MYL4, COL9A3, MCTP2, RAB2B, CEACAM6, CXCL5, SLC6A9, CD40LG, TIMM10, KCNJ15, ZNF703, EPB41, PALS1, PJA2, GALM, GSG1L, HERC5, IFIT2, HK3, DLST, ALOX5AP, TCF7, ACSL4, CAMK4, C3AR1, TRIM22, TIGD3, CKAP2L, MYBPC3, SURF6, BCL2L1, TACC2, AMIGO1, ZAP70, CHST13, ANXA6, SMC4, TM9SF2, CCNK, SWT1, ABCC8, TICRR, GPR27, CYSLTR2, KLF14, CACNG8, XAF1, LRRC17, CBX1, UGT2B11, FBXO7, SIGLEC14, NOG, HHIP, CHRNB1, FXYD1, H3C13, TRPM5, NEURL4, GALNT14, FTSJ3, SLIT3, MST1R, HDAC6, SORBS3, FOXN2, CAV2, OR2B2, RIGI, SLC45A3, HERC6, CST7, GPATCH2, AGRN, FCER2, ZBTB11, SERTAD4, ANO5, IL1R2, ST14, BICDL2, UBE2C, STAT1, OOEP, F11R, AK4, RAB3IL1, RNF182, MAB21L3, SEMA3A, ALOX15B, CCRL2, EXO1, TFAP2A, CC2D2A, OPHN1, CPLX1, ELOVL3, H2BC5, H2BC21, GAA, ASPRV1, B4GALNT1, SPINK4, DZIP1L, CD8B, SPEG, ZNF264, RCAN3, PPP3R1, DLAT, OR52K1, GPR15, OLAH, SIGLEC1, CEACAM8, TUBB2A, TRABD2A, COX6B1, PSTPIP2, TSPAN5, HBG2, CDC6, CLEC4D, GPR137C, CNOT4, CD38, S100B, HECW2, RNASE2, H2AC12, GTF3C1, CHST8, GYG1, BPGM, RTP4, SDK2, IRF4, MS4A4A, MCM10, SLC35B3, GLDN, PKMYT1, LIPC, PHGDH, TPST1, SHISA4, NT5E, IFI35, ETV7, NEBL, BNC2, CA4, TNFRSF17, FAM135B, LGSN, ASPHD2, HMCN2, PKHD1, KIAA0319, TENM2, APOL6, PLVAP, STX3, EIF4ENIF1, PGR, TWNK, INSC, SMAD7, RACK1, H4C8, BCAT1, PEX6, ROPN1L, PI4KB, C22orf31, RALB, PCSK9, IL5RA, CNGA3, LOC102723475, CCDC40, VWA3B, BNIP3L, PLCD4, H2BC14, H4C9, PTPRQ, FAM110B, IFT56, ALAS2, PPP2CA, CNGA4, CACNA1E, BEND7, BAG1, H2BC3, CHEK2, PNPLA1, ZCCHC2, KIAA1958, ANKRD34B, RNASEL, LNX1, SUN3, SERPINA11, ASL, MZB1, FBXL16, GRIN2A, TMTC1, N4BP3, UNC80, PCNA, PTGDS, DNAAF11, IFIT3, DOK4, DCD, RIBC2, ZMYM4, H3C12, SMIM14, DHRS9, OTOF, CADM2, KIF18B, SLC6A2, YOD1, H2AC16, GPT2, CSNK1A1L, PI16, CTSS, SACK1F, DCC, TMEM158, SMARCD3, SLC9A4, WRAP53, YBX3, IRAK3, CD177, SLIRP, PYCR1, AGPAT5, AATF, TRIM6, SLC16A10, SLC25A39, SPNS3, C17orf75, TRIM44, RETN, RUFY4, COPE, H2BC9, STK4, LOC400499, GSDME, TRAF6, FAM221B, FLG, AOC3, RNF175, SRSF10, ALS2CL, NEDD4, HMGB3, GATA1, ADARB2, LRRN3, NFRKB, SCGB2A2, NRCAM, POLQ, HDC, PI3, BAG5, CAPN5, STXBP1, OSM, S100P, TTC9, GGH, ANXA3, PLK1, BSND, H2AC11, NRG1, FAM124A, PLD4, PCK2, MYO15B, CD79A, CXCL10, NCR3LG1, SLC26A1, RPS4Y2, NCAPG, SAMD9L, FGD1, C5orf47, LIPI, TOP2B, TIPE3, SMIM8, SMPD3, COL1A2, TNS1, MTARC1, HPCAL4, CACNG6, PNN, PDCD1LG2, CMTM5, S100A12, KIRREL3, MAP2K6, P2RY14, SCN5A, SDC2, AIM2, CRISP3, UNC5D, PTX3, CAPN13, UBB, BHLHA15, STRADB, BCL2A1, CD248, LHFPL6, PAMR1, BAIAP2L2, MYH14, C1QB, FBXO39, KCNE1, HSD17B10, CD5, ESPL1, ACTN3, DEPDC1B, GCK, CNGB1, PTPN12, MAL, NTNG2, PASD1, CCNA1, GUF1, ELF1, H3C3, PROK2, NUP88, PPP4R3B, ZNF384, PNLIPRP1, TXNDC5, CLC, TOP2A, SHCBP1, SOCS3, MARCO, DIPK1B, KCNMA1, TENT5C, AQP4, SND1, RPLP0, ACTR10, SERPINA9, ZNF207, CD22, NUPR1, RGMA, EEIG1, GIT1, PARP9, TACSTD2, CDCA2, BPNT2, NT5C3B, KCND1, NHERF1, E2F8, OR52K2, PLEKHA1, CAST, GBP3, H2AC13, CD247, GRIK1, SMTNL1, CACNA1A, S1PR3, SRGN, BSG, PRKCA, PTPRU, CDCA5, FAM227A, ETV5, KRT13, CTF1, UNC5A, ZBP1, CENPW, ZDHHC19, GVQW3
Column: mmc7.xlsx-X_Y-Ensembl_ID
Caption: Multimedia component 7

Genes (531): TENM2, STK4, SLC9A4, PNPLA1, OOEP, H2BC9, GAA, COL1A2, KIRREL3, ALOX15B, APOBEC3A, CDCA5, OSBP2, SCN5A, CENPW, ADAMTSL4, MAB21L3, FCGBP, ANXA6, PROK2, SLC25A39, NUP88, TIMM10, NHERF1, GCK, SLIRP, PEX6, CD247, ZDHHC11B, TM9SF2, AOC3, ABCA13, HERC6, ACTN3, FXYD1, PID1, ANKS6, CPLX1, CSNK1A1L, IFI35, LIPM, SDK2, PLD4, CLEC4D, PDZK1IP1, NTSR1, FGF13, CNGB1, PARP9, UNC5D, SHCBP1, PTPRU, PLVAP, TTC9, SHISA4, CXCL5, FLG, GUF1, CCNK, CHRNB1, S100A12, C3AR1, HECW2, SLC6A2, DIPK1B, CBX1, CCRL2, ETV7, CCDC194, ABCC8, IFI6, TOP2A, RAPGEFL1, CACNA1E, RPLP0, B4GALNT1, GLDN, SKA1, PGR, BAG5, GPATCH2, RALB, AQP4, LRRN3, APOL6, TNFRSF17, MX1, PRKCA, PYCR1, SMAD7, CHST13, IFIT2, UNC5A, STMN3, MCTP2, ZDHHC19, OR2W3, SAMD9L, ARK2N, GALNT14, TMT1B, TFAP2A, CKAP2L, DLAT, TXNDC5, CLDN18, LRRC17, PHGDH, E2F8, HRH4, C1QB, KRT13, PCK2, PCSK9, GSDME, SLIT3, SERPINA9, UBE2C, TIPE3, TICRR, RD3L, GATA1, RNF175, GIT1, H2AC11, CACNG6, PADI4, PLSCR1, OTOF, TSPAN5, PI3, BAG1, G0S2, NELL2, MMP8, DEFA4, LHFPL6, FAM124A, CD79A, RPS4Y2, P2RY14, MLNR, JADE2, PASD1, TRIM22, MAGI1, PPP4R3B, HESX1, YBX3, ATXN1, ASL, KCNT2, DCD, CCDC40, HPD, CHEK1, S1PR3, MARCHF8, GRIN2A, HDC, SUN3, DNAAF11, SRSF10, IFIH1, CMTM5, FBXO7, PKHD1, IL18RAP, PI4KB, IFI27, SCGB2A2, TACSTD2, GPR27, SOCS3, ZCCHC2, HLA-DQA1, COX6B1, GPR137C, ACSL4, UNC80, XAF1, USP18, RGMA, AOC1, GPT2, SUN1, BCL2A1, SDC2, H3C2, CD5, EEF1A2, AK4, TRIM44, MS4A2, GPR141, HDAC6, FBXO39, DEPDC1B, ASPRV1, IFT56, CTSS, ESPL1, FCAR, PJA2, UGT2B11, BHLHA15, FCER2, ASPHD2, HK3, TENT5C, MYT1, ZDHHC22, DEPDC1, INSC, H2AC13, LGSN, TMTC1, IRF7, GBP3, KAZN, HPCAL4, PRSS33, CDC6, TWNK, AMIGO1, SERPING1, BICDL2, EPSTI1, TUBB2A, C1orf226, N4BP3, MSX1, IFIT3, BEND7, MCM10, SWT1, CD40LG, C22orf31, RCOR1, NRG1, CNGA4, STAT1, HEMGN, MZB1, TRABD2A, PTGDS, NFRKB, PPP2CA, PLK1, ITPRID1, ALS2CL, SMPD3, PARP12, HMMR, CD8B, PTPRQ, STRADB, CADM2, FTSJ3, HHIP, PLCD4, TIGD3, IL5RA, SMIM14, H3C3, FAM110B, KIF18B, NOG, H4C4, ZAP70, RACK1, NT5C3B, IRAK3, FBLN2, SPATC1, ZBP1, H2AC14, OR52K2, TBC1D3L, RIGI, NCAPG, GALM, TNFAIP6, HBG2, KIAA0319, VWA7, H2BC14, HMGB3, CEACAM8, SLC4A1, UBE2O, EPHB2, MYBPC3, CAPN13, DLST, SORBS3, RNF182, PTPRK, SOWAHC, WRAP53, ADARB2, SLC6A9, KCND1, FOXN2, TNNT3, MYO15B, H2BC8, INS, SLC16A10, CCL4L2, ANXA3, GYG1, BSND, TOP2B, PALS1, SRGN, GRIK1, MYL4, CD101, RCAN3, CDCA2, MAL, RSAD2, KIFC1, PDCD1LG2, TRIM6, BCAT1, MCEMP1, C5orf47, KCNJ15, OSM, RAB3IL1, ROPN1L, SND1, CCNA1, HMCN2, SIGLEC14, CAST, COPE, BRD1, NRCAM, H2BC13, NEURL4, KCNMA1, DHRS9, ID3, FBXL16, CC2D2A, LIPC, TRAF6, ELF1, KIAA1958, IRF4, CCDC90B, VRK1, ALOX15, DDX60, IL18R1, EPHA3, SERPINA11, S100B, ANKRD34B, SEMA3A, IGBP1, BNC2, H2BC21, H4C8, SPINK4, BPGM, AGPAT5, PKMYT1, TACC2, ACTRT1, PPP3R1, ST14, ALAS2, RETN, CAMK4, LY6G5C, TNS1, KLF14, SLC37A3, PCNA, BCL2L1, NEBL, CEACAM6, CHST8, COL19A1, TMEM158, RAB2B, LIPI, SERTAD4, ZNF384, KCNE1, CA4, ASAH1, TRPM5, BAIAP2L2, UBB, BCL11B, CPE, FGD1, MARCO, H2AC16, ACTR10, CAPN5, NEFM, HMGB2, MST1R, EDNRB, MROH9, CLC, ALOX5AP, VWA3B, PLEKHA1, H3C13, CHEK2, SMARCD3, POLQ, BMAL2, NEDD4, H2BC5, NCR3LG1, GSG1L, EXOC3L1, CACNG8, DOK4, CD38, FXR2, LRRC37A3, NTNG2, PNN, MTARC1, OR52K1, PTX3, EEIG1, BPI, IFITM10, MNAT1, STX3, ZNF703, ZNF264, SLC45A3, TPST1, CYSLTR2, PTPN12, C17orf75, CTF1, RIBC2, TRIM71, LNX1, SMIM8, ZNF207, ANO5, SMTNL1, PLOD3, FEM1C, GPR15, SMC4, ADAMTS2, SIGLEC1, RTP4, COL9A3, SURF6, CRISP3, MS4A4A, CDCA3, DGKB, SNRNP70, CAV2, STK35, BDKRB1, ZBTB11, SLC6A8, CNOT4, H2AC12, H2BC3, IL1R2, CD177, MYH14, ETV5, GVQW3, YOD1, TMEM59L, CD22, H2BC7, H3C12, NUPR1, ITGB1, SPEG, GTF3C1, PAMR1, RNASEL, S100P, MT2A, NT5E, RNASE2, ABCB11, HSD17B10, OR2B2, BSG, AATF, C4BPA, OPHN1, HLA-DOA, PIF1, SORCS2, FLT3, H4C9, HERC5, RUFY4, OLAH, PNLIPRP1, LOC102723475, SLC35B3, MGAM2, ZMYM4, SACK1F, EXO1, IQGAP3, SERINC2, PI16, PSD2, DEFA3, LTB4R, STXBP1, SLC26A1, CNGA3, GGH, TAF12, CST7
Column: mmc7.xlsx-X_Y-Symbol
Caption: Multimedia component 7

Genes (1190): FGF23, STXBP1, GFI1, OTC, CD5L, KCNMB2, ACOT13, MAL, CHST8, CXCL12, MYH14, B2M, ARMH4, PAQR9, RGS5, ACTN3, TSPAN19, SLC6A5, H3C3, KCNK9, WSCD1, CCDC90B, COL4A5, RETREG2, ELF1, TCF7, SLC6A17, TMT1B, H2BC8, GABRG2, ANKRD62, KIAA0753, CTNNB1, FAXDC2, RFX6, CTTNBP2NL, RNASE3, ADAP1, LIFR, OR52B4, BPIFA2, H3C13, TAMALIN, SDK2, TM9SF2, ADAMTS15, LYNX1, PLCD4, CTSS, TP53BP1, GAD1, LTF, AADAC, CD38, ABCA12, SLC52A2, CCDC158, ASPHD2, UBE2C, TMEM138, PPP3R1, RD3L, C3AR1, IFIH1, KAZALD1, SIGLEC5, SPAG4, LYRM4, FBXL16, HPD, CCDC194, COLEC10, NR1H4, UGT2B11, HK3, GADL1, PANX2, NTSR1, PLEKHS1, SYCE3, SLC25A48, TPST1, TPPP, ANKRD34C, SH3GL3, VRK1, MARCO, LIF, EPHA8, RNF122, PLOD3, SMAD7, TENM3, TFAP2A, JMJD7, BUB1, TEAD4, SNAP91, UGT2B28, ALAS2, PTK2B, KLF14, TENT5C, CAPN8, ABHD2, ADAMTSL4, IL17REL, PLD5, PLD4, TRABD2B, NPW, JPH4, ROPN1, HTR3B, PID1, NEFM, VWA3B, CFAP61, ZCCHC2, IRF4, PI4KB, MPG, NFRKB, KIAA1958, ATP5F1D, RUMY2, MNAT1, STRADB, MYH9, ENPP7, CKAP2L, RPLP0, H2AC11, BDKRB1, GGH, CENPM, RIOX1, LGI3, TRIM49B, NOG, NT5C3B, LPIN2, PLAU, HSPB7, STXBP5L, PI16, ANXA6, PTPN12, LIMD1, KCNS2, HEMGN, KL, AGR3, MCEMP1, CIMIP7, PLEKHA1, CYP4A22, H4C4, JCAD, CAV1, LRRC15, LIPI, OR52K2, AGRN, KCNMA1, TMEM59L, FCER2, IRX4, AIM2, USP26, MST1R, TNS1, TOP2B, RCOR2, CHRNB1, CHSY3, CAV2, ELFN2, SERPINA9, KIAA0319, BAG5, ATP12A, LIPM, EXOC3L1, FAM9B, CRYM, NEDD4, TSPAN5, RASL10A, BPNT2, FRMD1, ADGRL2, GVQW3, POM121L2, C2CD4D, RTP4, KCNS3, TTC9, MPPED1, STMN3, DHRS9, FXR2, DCDC2C, CSRNP3, GKN1, RACK1, WRAP53, DCC, TACSTD2, TRIM71, GABRA2, SKOR2, L3MBTL2, CYP1A2, FAXC, COL21A1, GHSR, ZNF267, CCDC181, CIDEB, SPCS1, MYL4, SLC9C2, PSMC4, TIMM17A, IFITM5, TMPRSS7, G6PD, CCBE1, FAM221B, TACC2, HS3ST3A1, IL10, BTBD16, HESX1, HDC, ZC3H11D, HRH4, TAAR2, JUP, KCNG4, CKMT1B, SLCO2B1, SLC25A39, SPSB4, CRISP3, COBL, CPT1B, FUT9, TCP11, SNRNP40, CARD10, BCAR1, CCDC63, COXFA4, OTOGL, SHISA4, PSD2, PTPRU, SIK1, IL1R2, HECW2, ACRV1, FGF8, CD40LG, GRIN2A, ENTPD2, UNG, CAPN7, FAM209B, NPNT, OR52H1, POU2F3, SOWAHC, TNFAIP6, GPR15, POLQ, PTGDS, BCL2A1, ENPP6, CBX1, MS4A10, THBS2, APOB, CD70, MYCBPAP, CDHR4, UROC1, GFRA1, CDCA2, PPFIA2, PRMT8, STK4, TLN1, ZDHHC19, ADAMTS18, USP18, GJA4, TANK, KRT8, NME1-NME2, NANOG, FCRL4, ORAI2, DEPDC1B, CATSPERD, CAPN5, EXO1, PRSS33, CACNA1E, PDZK1IP1, CCNA1, NKAIN4, CHAC1, GAL3ST3, SIGLEC14, SLIT3, KCNK3, WNT5A, UNC5A, EEIG1, SMIM10L2A, SERINC2, POLE4, SHCBP1, ABCC8, NT5DC4, S100B, IYD, C4BPA, RAB3IL1, SLC16A10, ZAP70, GALR1, OR4M1, MZB1, EDNRB, PRR15, SPHKAP, PLA2G2C, BPI, DNAJB12, GAA, CYP4F2, SLC4A1, DIAPH1, MAFA, GDA, PTH2R, MROH9, CLDN16, OTOG, P2RY14, PI3, HSPBP1, DGKB, C1QB, CPE, YOD1, HSPA9, ACSL5, CNGB1, ITGB1, SLC36A2, EIF4ENIF1, GPR141, BCL10, COL1A1, CTNNA2, PNPLA1, IFT56, ANXA3, NTF3, PDLIM2, SLC6A18, FBXO16, DNASE2B, MXRA5, NCMAP, MTARC1, GNG10, SNRNP70, CADPS, ANKRD34B, LNX1, KIF20A, IFI6, PTPRH, MCM10, OR52K1, EBF3, GADD45G, ZBBX, SLC26A1, ABCA13, GPR45, CACNG8, PLSCR1, OPN4, GLDN, H4C9, LGSN, MLXIPL, ZMYM4, FBXO39, IGSF21, H2BC13, SOCS3, VPREB3, CACNA1A, CHEK2, EMP2, EFCAB3, E2F8, FAM135B, NCDN, BEND7, PAGE2B, KCNA1, INSYN1, RGS22, DYNLT5, MIF, FGF13, SLC12A8, OLFM2, RALB, RHOJ, FOSL1, MECOM, SPDYC, PCLAF, TRABD2A, ABCG4, TIGD3, OLAH, KCNN3, RNF175, TRIB1, LIPK, TBX2, MALRD1, TMEM51, PNLIPRP1, LGI1, EPSTI1, OR2M3, XAF1, TBC1D3D, TSKU, PLA2G2F, LYPD5, GPR157, EPHA6, RTL1, PI15, CDH11, FGF2, KAZN, ZDHHC11B, UBB, GCK, BAP1, SURF6, KRT79, H3C12, GRIA3, IL36RN, BPGM, TMIE, STMND1, SLC37A3, S100P, PIMREG, CBS, GBP6, H2BC7, ASS1, ARHGAP28, NUPR1, KCNV1, SLC14A2, CEACAM6, PCSK2, TUBG1, CHRNA4, CLC, CAMK4, TENM2, SACK1F, TREM1, AKNAD1, TEKT1, PAMR1, CHRM2, UNC5D, TFAP2D, SDC2, TIPE3, SLC6A1, OR2B2, ZNF384, HASPIN, BSND, QSOX1, FTSJ3, SCN5A, BMPER, INSYN2A, CDCA3, SPINK5, PTCHD4, ARMC12, AGBL4, MX1, RNASE2, CDH18, BTG1, AFF3, RETN, EEF1A2, SLC45A3, TXNDC5, DCTPP1, TAF12, MT1E, GALNT14, RAB17, WNT2, MAB21L3, LRAT, PCARE, GNG12, CENPA, TMCO5A, AADACL3, TRIM44, LMNTD1, TMTC1, PSTPIP2, CCT3, CDC6, C6, GALNTL6, APOBEC3H, SFN, FAM227A, EPS8, PTPRQ, H2BC5, RASA4B, FRMPD2, FBLN2, BMX, COL9A3, CLEC18A, GPR26, ANLN, CFAP97D2, SMIM14, NXNL2, SLC6A2, COL1A2, EPHA7, C17orf75, ESPL1, FAM124A, ST8SIA3, EMC9, FUT3, NEURL4, TLL1, BPIFA1, CD177, KCND1, CYSLTR2, RAB23, SORBS3, SPINK2, TCF23, STS, ANKRD30A, NELL2, CPLX1, NRG1, PDE6H, TXNL1, DEPDC1, MLNR, DCLK1, ETV7, CCL8, LHX6, S100A12, SUN1, TRIM6, ISX, ANO1, C22orf31, TFRC, TCL1A, CD247, ROPN1L, CNGB3, ADCYAP1R1, PJA2, ANXA8L1, ENPP3, RBPMS, FBN3, PRDM9, SLC38A3, RALGAPB, RHOT1, CNGA3, TNFRSF17, SERPING1, EPS8L3, ZBP1, GABRR3, ASAH1, BNIP3L, SMG1, SMPD3, PSMD10, SLIRP, PNMA5, GPC6, GABRQ, FGD1, HPCAL4, ZNF264, ROS1, TDRD1, STX3, G0S2, B4GALNT1, HMGCLL1, DLAT, SFRP1, ANKS6, OR11G2, FBLIM1, FBXO7, CAMK2B, EIF1AY, LYPD6, DNASE1L3, BNIP5, MYBPC3, ESRRG, RNF182, GPATCH2, RPS4Y2, HMSD, ERN2, RBM3, ELOVL3, LOC400499, UNC13C, OR2M4, NRCAM, USP9Y, MYLK3, PCSK9, OSR1, IFI35, FOXN2, GMNC, PEX6, CXCL5, STAT1, ADGRG7, POTEC, ACTR10, ZNF80, ACOXL, CFHR5, TMEM37, PLA2G4F, OGDHL, RFPL4A, COPE, SIGLECL1, PIWIL3, PPP1R42, SELE, BAIAP2L2, FGF12, RORB, NCF2, CNOT4, TOP2A, CCR6, RIGI, OR9Q1, OPHN1, TMPRSS2, HEY2, GIT1, PAX1, OLFM1, SCGB3A1, SLCO2A1, NEURL3, MEF2D, PALS1, CD300LG, CDCA5, RESP18, MMP8, TMEM200C, KCNU1, SCNN1G, SEMA6D, NWD2, GUCY2D, OR8B8, SLC7A14, PKMYT1, IGFN1, ZSCAN5C, H2AC16, HSD3B2, SERTAD4, FOXD4L4, HIF3A, BMAL2, WFDC5, CCRL2, ZNF197, CEACAM8, CASQ2, C1orf226, KLHL34, MS4A2, PLEC, HDAC6, UBE2O, TRIM22, DCD, KLF17, LMO3, EPHA10, NWD1, TMEM26, CRISPLD1, PDZRN4, CD101, TTLL6, BCL11B, KRT80, CDH12, NT5C2, LRRC17, NTNG2, GCKR, GRM4, CCNK, GSDME, SLC6A7, HSD17B10, AMIGO1, CD22, SPINK8, PASD1, PRAMEF17, ACCSL, MRPS14, FREM2, RCAN3, CHRNA1, SCGB2A2, CD5, F11, TRHDE, GATA1, NHERF1, INPP5J, ACTRT1, GSG1L, SEMA3B, ILDR2, RAD54B, C10orf90, IGBP1, CDH8, KCNE1, FLG, CFAP221, PTPN5, COL23A1, SORCS2, PSMA4, OR2W3, CERS3, ANKRD2, NR2E1, HSD17B2, SRGN, SLC17A7, EPHB2, GBGT1, MYO15B, HABP2, LINGO1, SIGLEC1, SDF2L1, ASPRV1, FLG2, H2BC18, IGFBPL1, WFDC12, NPAS4, SPINK7, GBP7, LRTM1, ANO5, CEACAM20, DVL2, DNAAF11, SLC6A8, OTOP3, IL18RAP, STX5, DIPK1B, RETNLB, SLC2A3, NOX3, ALOX15B, RORC, MCTP2, FRRS1L, MAP2K1, CCDC40, CDH7, CHST1, KRT13, PLPP3, PSG9, GPRC5C, PAX7, S1PR3, ITPRID1, NMUR2, PXT1, ALOX5AP, ABHD16B, FRMPD4, GUCY2F, CD8B, TTBK1, ZNF703, ZNF37A, NLRP11, H2AC12, ZNF790, NIBAN1, EFS, COL19A1, LRIT2, SLC36A3, IL12B, GLP2R, TIGD4, SMIM21, SHF, ATXN1, LRRC71, CXCL10, NR1D2, SCN2B, SAMD9L, YBX3, GPR137C, SORBS2, IL18R1, OTOF, SLC28A1, LRRN3, BPIFB2, UBQLNL, PLVAP, CD248, F11R, MAP2K6, OSBP2, GTF3C1, CSNK1A1L, NUP88, CACNG4, HERC5, POU6F2, MRPS5, H2BC3, CHST13, PGR, PRELP, FBXL12, ETV5, MT2A, KCNT2, NCR3LG1, DIO2, PLK1, OR8D1, SHISAL1, RHCG, TULP1, H2AC13, RRM2B, RPS6KA5, BHLHA15, KCNE5, RSPO1, CD28, CTF1, SMARCD3, SLC9A4, BAG1, RCOR1, CLDN18, IDO1, PPP2CA, GOLGA8K, SWT1, SERPINA11, ITIH5, CNTN3, KCTD16, FETUB, BCO1, SLC22A7, INSC, INS, IQGAP3, CC2D2A, LYPD2, HMGB2, PPP1R36, ERICH5, SOS1, CA4, FLT3, CEP290, KCTD14, ATP13A5, TMEM17, SAMD7, ACSL4, CNGA4, SEL1L2, SPATA46, RBP4, PRKCA, CHRDL2, CTRC, HOXC10, G6PC1, FXYD1, CCL13, WNT11, DLST, SH2D5, LRFN5, BMP7, SLCO1A2, FAM110B, HMMR, RSAD2, CST7, ELOVL4, UNC80, PNN, CACNG6, RNASEL, CENPW, AMHR2, ZNF785, IFIT3, LRRTM1, TIMM10, GLYCTK, RNF150, SLC35B3, ZBTB11, C5orf47, NNMT, CACNG3, CAPN13, ADGRF1, ANKRD45, TSGA13, PCNA, TIFAB, GPR27, ARSL, VEGFC, STK35, SPEG, RERG, CLEC4G, OR51B5, SLC35F1, AOC1, H2BC9, PIF1, SEPTIN14, DMRTA1, GARIN2, GIT2, MYH13, HHIP, LMNA, PIR, THSD4, TMEM98, ERH, SUN3, ADARB2, LOC102723475, WFIKKN2, C14orf132, ST14, CD79A, TBKBP1, PIK3C2G, SRSF10, PDCD1LG2, FRG2C, MYRFL, INHBB, MC2R, CD44, SOX9, TMIGD3, THY1, ACOT4, OR7D2, CA6, TUBB2A, TRPM5, FEM1C, MINDY4B, SEMA5B, BICDL2, GCG, AGPAT5, GPR158, SPATC1, SPNS3, LOC102723996, SLC5A12, PYCR1, SEMA3A, RAPGEFL1, SEC16B, NEBL, WFDC2, RUFY4, ASL, GJB3, ALS2CL, SNX31, KLK10, OR52M1, ANXA8, SMIM8, GUF1, PRADC1, GALNT18, SPAG6, PTPN3, PTX3, CADM2, NT5E, ARHGEF15, PPP4R3B, SMTNL1, RAP1GAP, GYG1, GABRA4, OSM, CFAP299, H2BC14, DNER, MROH2A, KRT6A, CCDC169, RASD2, OR5AU1, PCDH15, GARIN3, OTOR, PRAMEF20, RHBDL3, TMEM158, TRIM55, SPINK9, FAM216B, TICRR, IL19, KIF18B, DOK4, SLC28A3, HBG2, CDH5, DHRS2, PRKAG3, ASPG, DYTN, SLC52A3, SMYD1, SOHLH2, DDX60, PSG6, MMP19, BRD1, UBE2U, HTRA3, CLEC4D, EPHA3, TNFRSF11B, DSC1, GALM, PKHD1, AK4, FOXD4L1, BSG, IRAK3, IFIT2, ALOX15, H2BC21, ZDHHC22, CHEK1, DZIP1L, ATP1B4, LHFPL6, CAST, JADE2, LYPD8, N4BP3, AQP4, B4GALT7, OR2A25, GOLGA5, IL5RA, NCAPG, CABP4, MS4A4A, OR2V2, SLC6A9, PARP9, HMGB3, SVOPL, TFDP1, IGFL2, THRB, RIBC2, MEDAG, PCDH10, TEX15, NOS1, AKR1C4, KCNJ15, EPB41, DENND2A, RGMA, SUMO1, WRNIP1, H2AC14, RAB2B, A1CF, OOEP, SLC22A3, TWNK, MSX1, STK32A, AATF, XDH, GPT2, BCL2L1, H3C2, H4C8, TRAF6, ADGRG4, PHGDH, ZNF275, CGN, COX6B1
Column: mmc7.xlsx-X_Z-Ensembl_ID
Caption: Multimedia component 7

Paper: PMC9162937 (part 3 of 6)
